Gene lists read by software from the paper's tables and supplementary files (Rummagene). Names were converted to human gene symbols, whatever the organism studied; row order is not kept.

Genes (15): SGF29 FADS2 FADS1 ALMS1 ARHGEF3 SNX17 ARID3B ARSL HERPUD1 SOS2 SLC51A ABCA7 SHROOM3 CCDC177 OAT
Column: ijms-26-01498.nxml-Table_3-Gene

Paper: PMC11855682
